Source: Rummagene, which extracts columns of genes from supplementary tables. Genes are given as human symbols even where the study used another organism, and not in the table's order.

Genes (10): CAVIN4 DDIT4 HNRNPM LIPT1 NIPSNAP1 RNF216 RPL15 SUMO1 SUMO2 SUMO3
Column: supp_TIR117.000152_4742_1_supp_6078_yw7v3y.xlsx-GlyGly_K_Sites-Gene_information
Caption: Supplemental Data

Genes (1838): AAAS AAR2 AATF ABCB7 ABCB8 ABCD1 ABCD3 ABCE1 ABCF2 ABHD12 ABHD16A ABHD6 ABLIM1 ACLY ACSF3 ACSL3 ACTN1 ACTN4 ACTR2 ACTR3 ADAM10 ADAM17 ADAM9 ADAMTS13 ADAR ADNP ADNP2 ADPGK AFDN AFF4 AFG3L2 AGL AGO1 AGO2 AGPAT5 AGPS AHCTF1 AHCY AHI1 AHR ALCAM ALDH18A1 ALDH3B1 ALG1 ALG3 ALG5 ALKBH5 ALLC ALMS1 AMPD2 ANAPC1 ANAPC2 ANAPC4 ANAPC5 ANAPC7 ANGEL2 ANKRD1 ANKS1B AP1S1 AP2A1 AP2A2 AP2S1 AP3D1 AP3M1 AP5M1 AP5Z1 APEH APMAP APOBEC3B APTX AQR AR ARAP3 ARF4 ARHGEF18 ARHGEF40 ARID1B ARID2 ARID5B ARL14EP ARL6IP1 ARL6IP5 ARL8A ARL8B ARMCX2 ARVCF ASCC3 ASH1L ASNS ASPH ASPM ASXL2 ATAD2 ATAD5 ATF4 ATF6 ATF6B ATL2 ATL3 ATP1A1 ATP1B1 ATP1B3 ATP2A2 ATP2C1 ATP5MF ATP5MK ATP6AP1 ATP6V0D1 ATP6V1H ATR ATRX AUP1 AURKB AUTS2 AXL BABAM2 BARD1 BAX BAZ1B BAZ2A BBS2 BBS7 BCAM BCAP29 BCAP31 BCAT1 BCL11A BCL11B BCL2L1 BCLAF1 BEND3 BEND7 BHLHE40 BHLHE41 BLM BMP2K BMS1 BNC2 BNIP1 BOP1 BRAT1 BRCA1 BRCA2 BRCC3 BRD4 BRD7 BRD8 BRI3BP BRIP1 BRPF1 BSG BUB1 BYSL C1GALT1C1 C1orf35 C5orf15 C6orf120 C6orf89 CACTIN CAD CADM3 CADM4 CAND1 CANX CAPN1 CAPN15 CAPN5 CARS2 CASP8AP2 CAV1 CAVIN1 CAVIN4 CBL CBX2 CBX4 CBX6 CCAR1 CCAR2 CCDC186 CCDC50 CCDC93 CCN1 CCNB1 CCND2 CCNL1 CCNT1 CCNT2 CCT3 CCT5 CCT6A CCT7 CCT8 CD151 CD276 CD44 CD9 CDC20 CDC23 CDC42 CDC45 CDC50A CDC5L CDC7 CDCA7L CDH2 CDIPT CDK11A CDK12 CDK4 CDK6 CDK9 CEBPZ CEMIP2 CENPB CENPC CENPI CEP295 CEP350 CERCAM CERS2 CERS6 CES1 CFAP206 CHAF1B CHD1 CHD1L CHD2 CHD4 CHD8 CHD9 CHERP CHMP4B CHPF CHTF18 CIC CIP2A CKAP4 CKAP5 CLASP1 CLK1 CLK3 CLK4 CLP1 CLPTM1 CLPTM1L CLTC CLTCL1 CLU CNIH4 CNOT1 CNOT11 CNOT3 CNOT8 COG1 COIL COL1A1 COL1A2 COL4A1 COL4A2 COMMD4 COMT COPA COPB1 COPS3 COPZ1 COX4I1 COX6A1 CP CPSF1 CPSF3 CPSF7 CREB3L2 CREB3L3 CREB5 CRELD1 CRTAP CS CSE1L CSNK1A1 CSPG4 CTCF CTNNB1 CTNNBL1 CTNND1 CTPS1 CTSZ CUL7 CUX1 CXXC1 CYB5B CYB5R3 CYBC1 CYCS CYFIP1 CYFIP2 CYP20A1 CYP51A1 CYRIB DAD1 DAPK3 DAXX DCAF1 DCAF13 DCAF8 DCAKD DCD DCLRE1A DCLRE1B DCTN4 DDB1 DDB2 DDIT4 DDOST DDX11 DDX17 DDX20 DDX23 DDX42 DDX43 DDX47 DDX5 DDX52 DERA DERL1 DGKD DHCR7 DHRS2 DHRS7 DHX15 DHX30 DHX38 DHX40 DHX9 DIP2A DKC1 DLGAP3 DMAP1 DNA2 DNAAF5 DNAH1 DNAH14 DNAJB12 DNAJB2 DNAJC1 DNAJC10 DNAJC13 DNMT3B DNTTIP2 DOCK7 DOP1A DPM1 DPM3 DRG1 DRG2 DROSHA DSC1 DSCC1 DSN1 DSP DTL DTX3L DUSP1 DUSP11 DYNC2H1 DYNC2I2 DYRK1A DZIP3 E2F7 EBP ECD ECT2 EEF1G EEF2 EFR3A EGFR EHMT1 EHMT2 EIF2AK1 EIF2S1 EIF3A EIF3B EIF3D EIF3E EIF3F EIF3H EIF3I EIF3L EIF4A3 EIF4G1 EIF4G3 ELAC2 ELF2 ELMOD2 ELOA ELOVL1 ELOVL5 ELP2 ELP3 EMC1 EMC3 EMC4 EMC6 EMD EME1 ENC1 ENO1 EP400 EPB41L2 EPB41L5 EPHB2 EPHX1 EPM2AIP1 ERAP1 ERC2 ERCC2 ERCC4 ERGIC1 ERGIC2 ERGIC3 ERLIN1 ESCO2 ESPL1 ESYT1 ESYT2 ETV6 EXOC4 EXOC6 EXOC8 EXOSC10 EXOSC9 EXT2 FADS1 FADS2 FADS3 FAF2 FAM111A FAM120A FAM120B FAM161A FAM241B FAM76B FANCA FANCD2 FANCG FANCI FANCL FANCM FAR1 FARS2 FARSA FASN FASTKD1 FASTKD2 FASTKD5 FBL FBN2 FBRS FBXL18 FBXL19 FBXL6 FBXO11 FBXO3 FBXO34 FDFT1 FDPS FEN1 FGD4 FIBP FIRRM FKBP9 FLCN FLG2 FLII FLNA FLNC FLOT1 FLOT2 FLYWCH1 FN1 FNDC3B FNIP1 FOXE1 FOXM1 FOXP1 FPGS FRMD6 FTH1 FUT8 FZR1 G2E3 G6PD GALNT2 GANAB GAPDH GBE1 GBF1 GCKR GCN1 GDPD1 GEMIN4 GEMIN5 GEN1 GET4 GGCX GHITM GHRHR GLE1 GLG1 GLI4 GLMN GLYR1 GMEB1 GMPPA GNAS GNL2 GNL3L GNPAT GOLGA5 GOLT1B GOT1 GPAA1 GPAM GPAT2 GPAT4 GPATCH8 GPC1 GPI GPR180 GPS1 GPX3 GPX5 GPX8 GREB1 GSE1 GSR GTF2H4 GTF2I GTF2IRD1 GTF3C1 GTF3C3 GTF3C4 GTF3C5 GTPBP4 GUCD1 GUSB GZF1 H1-0 H1-1 H1-10 H1-2 H2AC21 H2BC14 H4C1 H6PD HACD3 HACL2 HAT1 HAUS5 HBP1 HBZ HCFC1 HDAC1 HDAC2 HDX HEATR1 HECTD3 HERC4 HERPUD1 HIF1A HIP1R HIPK1 HIPK3 HJURP HLA-B HLA-C HLA-E HLTF HM13 HMCES HMG20B HMGCR HMGXB4 HMOX1 HNRNPA0 HNRNPF HNRNPL HNRNPM HNRNPU HNRNPUL1 HP1BP3 HPS6 HPX HR HRNR HSD17B11 HSD17B12 HSD17B7 HSDL1 HSF1 HSP90AA1 HSP90AB1 HSPA4 HSPA5 HSPB1 HSPD1 HUWE1 IARS1 IER3IP1 IFI16 IFT140 IFT56 IGF1R IGF2BP2 IK ILF2 ILK IMMT IMPA1 INPP5K INTS1 INTS11 INTS13 INTS2 INTS3 INTS4 INTS5 INTS7 INTS8 INTS9 IP6K2 IPO11 IPO4 IPO7 IPO8 IPO9 IQGAP1 IQGAP3 IQSEC1 IQSEC2 ITCH ITGA3 ITGA5 ITGAV ITGB1 ITGB6 ITIH3 ITM2C JAGN1 JAK1 JARID2 JMJD1C JMJD6 JRK JUP KAT5 KAT7 KBTBD4 KDM1A KDM2B KDM4A KDM4B KDM5A KDM5B KDM5C KEAP1 KIAA1586 KIAA1958 KIF18A KIF23 KIF24 KIRREL1 KLF7 KLHL11 KLHL12 KLHL22 KLHL24 KLHL25 KLHL9 KMT5A KNL1 KNOP1 KPNA2 KPNB1 KRR1 KRT1 KRT10 KRT14 KRT16 KRT17 KRT18 KRT19 KRT2 KRT3 KRT4 KRT5 KRT6A KRT6C KRT72 KRT77 KRT78 KRT8 KRT80 KRT9 KRTCAP2 KSR1 KTN1 L3MBTL2 LAMB2 LAMB3 LAMC1 LAMP1 LAMP2 LARS1 LAS1L LBR LCOR LDHA LDHB LEMD2 LEMD3 LETM1 LGALS3BP LIPT1 LLGL1 LMAN1 LMAN2 LMAN2L LOXL4 LPCAT1 LRCH1 LRRC14 LRRC42 LRRC49 LRRC59 LSR LSS LTBP4 M6PR MACROH2A1 MACROH2A2 MAD2L1 MAEA MAF MAGEA1 MAGEA11 MAGEA12 MAGEA4 MAGEC1 MAGED1 MAGED2 MAGED4 MAGEF1 MAGT1 MAP1B MAP3K6 MARCHF5 MARCHF7 MARF1 MASTL MATR3 MAVS MBD1 MBOAT7 MCAM MCAT MCM10 MCM2 MCM3 MCM4 MCM7 MCMBP MCU MDN1 ME1 MECOM MECP2 MED16 MED23 MED24 MED27 MED6 MELK MEN1 MEPCE METTL13 MFN1 MFN2 MGA MGST2 MGST3 MIA3 MICAL1 MIS18A MIS18BP1 MKI67 MKS1 MLEC MLH1 MLKL MMGT1 MMS19 MNDA MOGS MORC3 MORC4 MORF4L1 MORF4L2 MOV10 MPHOSPH10 MPZL1 MRC2 MRPL2 MRPL22 MRPL3 MRPL37 MRPL4 MRPS7 MSANTD4 MSH6 MSL2 MSTO1 MT-ATP6 MT-CO2 MTCH1 MTCH2 MTDH MTMR4 MTPAP MTREX MTX1 MVP MYBBP1A MYBL2 MYC MYH9 MYO19 MYO1B MYO1C MZF1 N4BP2 N4BP2L2 NAA25 NAB2 NACC1 NACC2 NAT10 NBR1 NCAPD2 NCAPD3 NCAPG NCAPG2 NCAPH NCAPH2 NCBP1 NCEH1 NCKAP1 NCLN NCOA3 NCOA4 NCOR1 NCOR2 NCSTN NDC80 NDN NDUFA9 NDUFB3 NDUFB5 NDUFB8 NEB NEDD4 NEDD4L NEIL3 NET1 NF1 NFATC2IP NFE2L1 NFKB2 NFRKB NFXL1 NHP2 NIFK NIPBL NIPSNAP1 NKD1 NKD2 NKTR NLK NNT NOC2L NOC3L NOC4L NOL10 NOL11 NOL6 NOLC1 NOM1 NOMO1 NONO NOP14 NOP2 NOP56 NOP58 NOP9 NOVA1 NOVA2 NPAT NPRL3 NR2C2 NR3C1 NR3C2 NR4A3 NSDHL NSL1 NSUN2 NSUN5 NUFIP2 NUP107 NUP133 NUP155 NUP160 NUP188 NUP205 NUP210 NUP43 NUP85 NUP88 NUP93 NUP98 NUS1 OBI1 OGA OGDH OGFOD1 OGT OOEP ORC1 ORC2 ORC3 ORC4 ORC5 OS9 OSBPL10 OSBPL3 OSTC OTX1 OXA1L P3H3 P4HA1 P4HA2 PAF1 PAFAH1B1 PAICS PAK1IP1 PALS1 PAM PARP14 PARP9 PARVA PATZ1 PAX8 PBRM1 PBXIP1 PCBP1 PCF11 PCID2 PCM1 PCNA PCNX3 PDCD7 PDS5A PEBP1 PEG3 PELP1 PES1 PEX11B PEX13 PGRMC1 PGRMC2 PHB1 PHB2 PHF11 PHF12 PHF20L1 PHF21A PHF6 PHF8 PHIP PHLDA1 PI4KA PIAS1 PIAS2 PIAS3 PIAS4 PIGK PIGT PIK3C2A PIP5K1A PIPOX PKM PKN3 PKP2 PKP4 PLAA PLBD2 PLD1 PLD3 PLEC PLEK2 PLEKHG4 PLK2 PLOD1 PLOD2 PLOD3 PLP2 PLRG1 PLXDC2 PLXNB2 PML PNMA6A PNN PODNL1 POGZ POLD1 POLD2 POLE POLR1A POLR1B POLR1E POLR2A POLR2B POLR2C POLR2H POLR3C POP4 POR POT1 PPHLN1 PPIG PPP1CA PPP1CB PPP1R10 PPP1R13L PPP1R15B PPP2R5C PPP2R5E PPP6R3 PRAF2 PRAME PRAMEF12 PRDM2 PREB PRICKLE3 PRIM1 PRKAA1 PRKCI PRKDC PRMT2IP PRNP PROCR PRP4K PRPF38A PRPF38B PRPF40A PRPF6 PRPF8 PRR11 PRR14L PRSS3 PSMA2 PSMA4 PSMA5 PSMB2 PSMB3 PSMB4 PSMC1 PSMC2 PSMC5 PSMD1 PSMD12 PSMD2 PSMD3 PSMD6 PSMD8 PSME4 PSMG2 PTBP1 PTK7 PTOV1 PTRH2 PVR PWP2 PYGL QRICH1 QSOX2 QTRT2 RAB10 RAB14 RAB18 RAB1A RAB21 RAB34 RAB3GAP2 RAB5C RAB7A RAB8A RAB8B RACK1 RAD18 RAD21 RAD51C RAD54B RAD54L2 RADX RANBP2 RANGAP1 RARS1 RB1 RBAK RBBP4 RBBP6 RBM14 RBM15B RBM25 RBM39 RBM6 RBM7 RBMX2 RCC2 RDH11 RECQL4 REEP5 REEP6 RER1 RERE RESF1 REST REV1 RFC1 RFC3 RFWD3 RFX1 RFX7 RGN RHBDD2 RHOBTB3 RHOG RHOT2 RICTOR RIF1 RIN1 RINT1 RLF RMND1 RMP64 RNF111 RNF145 RNF168 RNF216 RNF31 RNGTT RNMT RPA3 RPL10 RPL11 RPL13 RPL14 RPL15 RPL18 RPL18A RPL19 RPL21 RPL23A RPL24 RPL27 RPL27A RPL29 RPL3 RPL34 RPL35 RPL36 RPL38 RPL4 RPL5 RPL7 RPL7A RPL8 RPN1 RPN2 RPP30 RPS11 RPS14 RPS17 RPS18 RPS2 RPS23 RPS24 RPS27A RPS3 RPS6 RPS6KA4 RPS7 RPS8 RPSA RPTOR RRBP1 RREB1 RRM2 RRM2B RRP1 RRP12 RRP7A RSBN1 RSF1 RTKN2 RTN3 RTN4 RUSF1 S100A6 S100A9 SACK1D SACM1L SAFB SAFB2 SAGE1 SALL1 SAMD11 SAMHD1 SAP130 SARAF SARDH SART1 SBNO2 SCAF11 SCARB2 SCCPDH SCD SCD5 SCFD2 SDF2L1 SEC11A SEC22B SEC61A1 SEC61B SEC61G SEC62 SEC63 SEL1L SELENOI SENP1 SENP2 SENP6 SEPTIN10 SERINC1 SERPINH1 SESN2 SETDB1 SETX SF1 SF3B1 SF3B3 SFXN1 SGPL1 SH3KBP1 SH3RF2 SHMT1 SHMT2 SHPRH SIGMAR1 SIMC1 SIN3A SIN3B SIRT6 SKIL SLC16A1 SLC1A5 SLC20A2 SLC25A17 SLC25A3 SLC25A5 SLC25A6 SLC27A1 SLC27A4 SLC2A1 SLC30A5 SLC30A7 SLC35E1 SLC39A10 SLC39A14 SLC39A6 SLC39A7 SLC3A2 SLC67A1 SLC75A1 SLC7A5 SLFN5 SLTM SLU7 SLX4 SLX4IP SMARCA5 SMARCAD1 SMARCB1 SMC4 SMC5 SMC6 SMCHD1 SMCR8 SMG9 SMPD4 SMPDL3B SNAPC1 SNF8 SNIP1 SNRNP200 SNX18 SNX9 SOAT1 SOX21 SP100 SP140L SPAG17 SPCS1 SPCS2 SPCS3 SPIDR SPOP SPRTN SPTBN1 SPTLC1 SPTLC2 SQLE SQSTM1 SRBD1 SREBF1 SREBF2 SRPRB SRRM2 SRSF6 SRSF7 SSR3 SSR4 SSRP1 STAG2 STARD9 STAT1 STAT2 STAU2 STIL STIM1 STK38 STOM STON2 STT3A STT3B STX18 STX5 STX7 SUMO1 SUMO2 SUMO3 SUN1 SUN2 SUPT16H SUPT20H SUPT7L SURF4 SYMPK SYNE1 SYNGAP1 TAF2 TAF6 TAP1 TAP2 TAPBP TARDBP TARS1 TARS2 TASOR TASOR2 TBC1D10A TBC1D10B TBC1D24 TBC1D5 TBCD TBK1 TBL2 TBL3 TCAF1 TCF20 TCF25 TCOF1 TDP2 TECR TELO2 TENM2 TENM3 TENT4B TERF2 TERF2IP TET3 TEX10 TFIP11 TFRC TGFB2 THADA THAP10 THAP11 THAP5 THOC2 THOC6 THRAP3 THY1 TIGD1 TIGD5 TIMM21 TIMP1 TM9SF3 TMBIM6 TMCO1 TMED10 TMED2 TMED9 TMEM109 TMEM123 TMEM183A TMEM205 TMEM209 TMEM214 TMEM33 TMEM41A TMEM41B TMEM43 TMEM65 TMEM97 TMPO TMT1A TMUB2 TMX1 TMX2 TMX3 TMX4 TNPO1 TNPO3 TNRC18 TONSL TOP1 TOP2A TOP2B TOPORS TP53I11 TRA2A TRA2B TRABD TRAF2 TRAF4 TRAF7 TRAIP TRIB3 TRIM21 TRIM22 TRIM24 TRIM27 TRIM28 TRIM32 TRIM33 TRIM35 TRIM47 TRIM48 TRIM49B TRIM49D1 TRIM5 TRIM51 TRIML2 TRIO TRIP12 TRMT1L TRMT5 TRO TRPC4AP TRRAP TSEN34 TSLIG3A TSN TSPO TSPYL2 TSR1 TTC27 TTC38 TTC8 TTF2 TTI1 TTLL12 TTN TTYH3 TUBB3 TUBB6 TUBD1 TUBGCP3 TUBGCP5 TUSC3 TYMS U2SURP UBA1 UBA2 UBA52 UBA6 UBE2I UBE2J1 UBE3A UBE4A UBE4B UBN2 UBR5 UBTF UGT2A1 UIMC1 UMPS UNC13D UNC93B1 UQCC1 UQCR10 URB1 URB2 USO1 USP11 USP22 USP3 USP33 USP34 USP39 USP42 USP5 USP54 USP6NL UTP11 UTP18 UTP20 UTP4 UTP6 UXT VAC14 VAMP7 VAPA VAPB VARS1 VARS2 VASH1 VAT1 VCP VDAC1 VDAC2 VDAC3 VEZF1 VGLL3 VIM VIRMA VKORC1 VKORC1L1 VMA21 VPS13C VPS16 VPS35 VPS52 VRK2 WASHC4 WASHC5 WDR1 WDR18 WDR3 WDR33 WDR36 WDR43 WDR6 WDR70 WDR74 WDR75 WDR77 WDR81 WDR83OS WFS1 WIZ WRN XAB2 XAGE1A XBP1 XPC XPO1 XPO5 XPO7 XPOT XRCC5 XRCC6 XRN2 YBX1 YEATS2 YIF1A YIF1B YIPF3 YIPF5 YME1L1 YTHDC1 YY1 YY1AP1 YY2 ZBTB1 ZBTB10 ZBTB12 ZBTB2 ZBTB20 ZBTB21 ZBTB25 ZBTB26 ZBTB33 ZBTB35 ZBTB38 ZBTB39 ZBTB4 ZBTB43 ZBTB44 ZBTB48 ZBTB5 ZBTB6 ZBTB8A ZBTB9 ZC3H11A ZC3H13 ZC3H18 ZCCHC10 ZCCHC7 ZEB1 ZER1 ZFP14 ZFP2 ZFP3 ZFP30 ZFP37 ZFP62 ZFP69B ZFPL1 ZFR ZFYVE26 ZIC3 ZKSCAN1 ZKSCAN2 ZKSCAN5 ZKSCAN8 ZMPSTE24 ZMYM1 ZMYM2 ZMYM3 ZMYM4 ZMYM5 ZMYND11 ZMYND8 ZNF10 ZNF106 ZNF107 ZNF112 ZNF12 ZNF121 ZNF133 ZNF134 ZNF135 ZNF136 ZNF140 ZNF142 ZNF146 ZNF148 ZNF154 ZNF155 ZNF16 ZNF160 ZNF174 ZNF180 ZNF181 ZNF184 ZNF189 ZNF195 ZNF202 ZNF205 ZNF212 ZNF22 ZNF221 ZNF223 ZNF224 ZNF225 ZNF227 ZNF234 ZNF235 ZNF24 ZNF250 ZNF251 ZNF256 ZNF26 ZNF263 ZNF267 ZNF275 ZNF280B ZNF280C ZNF280D ZNF281 ZNF283 ZNF284 ZNF3 ZNF304 ZNF316 ZNF317 ZNF319 ZNF320 ZNF322 ZNF324 ZNF326 ZNF329 ZNF343 ZNF347 ZNF35 ZNF350 ZNF354C ZNF362 ZNF37A ZNF383 ZNF384 ZNF394 ZNF397 ZNF41 ZNF419 ZNF420 ZNF426 ZNF430 ZNF440 ZNF441 ZNF445 ZNF446 ZNF45 ZNF451 ZNF460 ZNF462 ZNF467 ZNF468 ZNF473 ZNF48 ZNF480 ZNF484 ZNF496 ZNF500 ZNF502 ZNF507 ZNF512 ZNF518A ZNF518B ZNF519 ZNF525 ZNF527 ZNF529 ZNF532 ZNF543 ZNF544 ZNF546 ZNF548 ZNF551 ZNF555 ZNF566 ZNF567 ZNF571 ZNF573 ZNF574 ZNF579 ZNF584 ZNF587B ZNF592 ZNF605 ZNF607 ZNF611 ZNF614 ZNF623 ZNF627 ZNF629 ZNF639 ZNF644 ZNF646 ZNF652 ZNF655 ZNF66 ZNF662 ZNF664 ZNF665 ZNF680 ZNF687 ZNF691 ZNF696 ZNF697 ZNF7 ZNF70 ZNF707 ZNF709 ZNF710 ZNF711 ZNF74 ZNF749 ZNF761 ZNF765 ZNF766 ZNF768 ZNF770 ZNF771 ZNF772 ZNF773 ZNF774 ZNF775 ZNF776 ZNF778 ZNF780A ZNF780B ZNF790 ZNF8 ZNF800 ZNF808 ZNF81 ZNF813 ZNF814 ZNF816 ZNF827 ZNF836 ZNF841 ZNF845 ZNF850 ZNF860 ZNF865 ZNFX1 ZNHIT6 ZSCAN12 ZSCAN22 ZSCAN31 ZSCAN32 ZSWIM8 ZSWIM9 ZXDC ZZZ3
Column: supp_TIR117.000152_4742_1_supp_6090_zw7v3b.xlsx-RAW_ProteinGroups-Gene_names
Caption: Supplemental Data

Genes (493): AAAS AATF ACLY ACSL3 ACTB ACTN1 ACTR2 ADAM17 ADNP ADNP2 ADPGK AFG3L2 AGO1 ALCAM APOBEC3B AQR AR ARID1B ARID5B ARK2N ASNS ASPH ASXL2 ATAD2 ATAD5 ATF6 ATF6B ATP1A1 ATP1B1 ATP2A2 ATRX BAZ1B BCAT1 BHLHE41 BLM BMP2K BRAT1 BRCA1 BRCC3 BRD4 BSG CAMK2G CANX CAVIN1 CBL CCAR2 CCNT1 CCNT2 CCZ1 CDC20 CDC7 CDK1 CDK11B CDK4 CDK9 CHD4 CHD8 CHERP CKAP4 CLK1 CLK3 CLTC CPSF1 CPSF3 CSNK2A1 CTCF CTNNB1 CYB5R3 CYBC1 CYCS CYRIB DAXX DCAF13 DCAF5 DCLRE1B DCTN4 DDOST DDX11 DDX42 DDX43 DDX5 DDX52 DERL1 DHCR7 DHRS2 DHX15 DHX9 DKC1 DNA2 DNAJB12 DNAJC10 DNMT3B DNTTIP2 DROSHA DTL DUSP11 DYRK1A E2F7 ECT2 EIF3C EIF3E EIF3I EIF4A1 ELP3 EMD EME1 EMSY ENC1 ERGIC3 ERLIN1 ESCO2 ESYT1 FAM111A FANCL FARS2 FASN FBN2 FBRS FBXO11 FEN1 FLNA FOXM1 FRMD6 GALNT2 GANAB GAPDH GEMIN5 GLE1 GLG1 GLYR1 GNAI2 GNAS GNL3L GPI GPX8 GSE1 GTF2I GTF2IRD1 GTF3C1 GTF3C5 GTPBP4 H2AC14 HACD3 HBP1 HDX HIF1A HIP1R HIPK1 HJURP HLA-B HMCES HMG20B HMOX1 HNRNPL HNRNPM HNRNPU HNRNPUL1 HR HSD17B11 HSP90AB1 HSPA1B HSPB1 IFI16 IFT140 ILF2 INTS13 INTS3 IP6K2 IQSEC1 ITGA3 ITGAV ITGB1 JMJD1C KDM1A KDM4A KDM5A KDM5B KIF18A KIF23 KLHL24 KNL1 KPNA2 KPNB1 KTN1 LAMB2 LAMB3 LAMC1 LAMP1 LAS1L LDHB LGALS3BP LMAN1 LMAN2 LOXL4 LRCH1 LRRC42 LRRC59 LSS MAEA MAF MAGEA1 MAGEC1 MAGED2 MAGED4 MAGEF1 MARCHF7 MASTL MATR3 MCAM MCM10 MCM2 MCM3 MCM7 MCU MECOM MECP2 MED12 MELK MEPCE MFN1 MFN2 MGA MIA3 MIS18BP1 MORC3 MORF4L1 MRPS7 MSANTD4 MSH6 MTPAP MTX1 MYC NCOR2 NDUFA9 NEDD8 NEIL3 NET1 NFKB2 NFRKB NLK NOC4L NOL6 NOMO1 NONO NOP56 NOP58 NOVA2 NPAT NR3C1 NSUN2 NSUN5 NUP107 NUP160 NUP210 NUP43 NUP93 OGA OGT OSBPL10 P4HA2 PAF1 PATZ1 PBXIP1 PCBP2 PCYT1A PDCD7 PES1 PGRMC1 PGRMC2 PHF20L1 PHF21A PHF8 PIAS1 PIAS2 PIAS3 PIAS4 PKP2 PLEC PLOD1 PLRG1 PML POGZ POLD1 POLR2A POLR2B PPP1CB PPP1R10 PRAME PRKDC PRMT2IP PRP4K PRPF8 PSMA2 PSMA5 PSMC5 PSMD1 PSMD12 PSMD2 PSMD3 QRICH1 QTRT2 RAB11A RAB7A RACK1 RAD18 RAD54L2 RANBP2 RBAK RDH11 RECQL4 RERE RESF1 REV1 RFWD3 RLF RNF111 RNF216 RNMT RPL10 RPL13 RPL15 RPL24 RPL3 RPL4 RPN1 RPS11 RPS14 RPS16 RPSA RREB1 RSBN1 RSF1 RTN4 SBNO2 SCAF11 SCCPDH SEC11A SEC22B SENP1 SEPTIN10 SETDB1 SETX SHPRH SIMC1 SIN3A SLC25A3 SLC25A5 SLC3A2 SLFN5 SLU7 SLX4 SMARCAD1 SMC5 SMC6 SNRNP200 SP100 SP140L SPCS2 SPTBN1 SPTLC1 SRPRB SRRM2 SSR4 STIM1 STT3A SUMO1 SUMO2 SUN1 SUPT16H SUPT20H SYNGAP1 TARDBP TASOR2 TBL3 TENT4B TFRC TMED10 TMED9 TMPO TMX1 TMX3 TNRC18 TONSL TOP2A TOP2B TOPORS TRIB3 TRIM24 TRIM27 TRIM28 TSN TSPYL2 TUBA1B TUBB TYMS UBA2 UIMC1 USP11 USP22 USP42 UTP11 UTP18 UTP4 VAPB VDAC2 WDR18 WDR33 WDR6 WDR70 XAB2 XAGE1A XBP1 XRCC5 XRCC6 XRN2 YEATS2 YTHDC1 YY1AP1 ZBTB1 ZBTB20 ZBTB25 ZBTB33 ZBTB35 ZBTB38 ZBTB6 ZCCHC7 ZEB1 ZFP30 ZFP69B ZKSCAN1 ZKSCAN2 ZKSCAN5 ZMYM2 ZMYM3 ZMYM4 ZMYND11 ZNF106 ZNF12 ZNF140 ZNF142 ZNF195 ZNF221 ZNF224 ZNF251 ZNF256 ZNF267 ZNF28 ZNF280B ZNF280C ZNF280D ZNF281 ZNF283 ZNF316 ZNF322 ZNF33A ZNF347 ZNF37A ZNF384 ZNF426 ZNF445 ZNF451 ZNF460 ZNF462 ZNF473 ZNF518A ZNF518B ZNF525 ZNF529 ZNF532 ZNF544 ZNF548 ZNF551 ZNF644 ZNF652 ZNF658 ZNF662 ZNF687 ZNF697 ZNF7 ZNF766 ZNF772 ZNF773 ZNF780A ZNF780B ZNF800 ZNF81 ZNF814 ZNF827 ZNF841 ZNF850 ZNF860 ZNHIT6 ZXDC
Column: supp_TIR117.000152_4742_1_supp_6079_nw7v3n.xlsx-Sites_known_in_MG132_targets-Gene_name; supp_TIR117.000152_4742_1_supp_6093_qw7v3c.xlsx-GOBP_category_of_MG132_targets-Gene_name; supp_TIR117.000152_4742_1_supp_6083_5w7v35.xlsx-Co-modified_targets_upon_MG132-Gene_information
Caption: Supplemental Data

Genes (1902): AAAS AAR2 AATF ABCB7 ABCB8 ABCD1 ABCD3 ABCE1 ABCF2 ABHD12 ABHD16A ABHD6 ABLIM1 ACLY ACSF3 ACSL3 ACTB ACTN1 ACTN4 ACTR2 ACTR3 ADAM10 ADAM17 ADAM9 ADAMTS13 ADAR ADNP ADNP2 ADPGK AFDN AFF4 AFG3L2 AGL AGO1 AGO2 AGPAT5 AGPS AHCTF1 AHCY AHI1 AHR ALCAM ALDH18A1 ALDH3B1 ALG1 ALG3 ALG5 ALKBH5 ALLC ALMS1 AMPD2 AMY2A ANAPC1 ANAPC2 ANAPC4 ANAPC5 ANAPC7 ANGEL2 ANKRD1 ANKS1B ANXA2 AP1S1 AP2A1 AP2A2 AP2S1 AP3D1 AP3M1 AP5M1 AP5Z1 APEH APMAP APOBEC3B APTX AQR AR ARAP3 ARF4 ARHGEF18 ARHGEF40 ARID1B ARID2 ARID5B ARK2N ARL14EP ARL6IP1 ARL6IP5 ARL8A ARL8B ARMCX2 ARVCF ASCC3 ASH1L ASNS ASPH ASPM ASXL2 ATAD2 ATAD5 ATF4 ATF6 ATF6B ATL2 ATL3 ATP1A1 ATP1B1 ATP1B3 ATP2A2 ATP2C1 ATP5MF ATP5MK ATP6AP1 ATP6V0D1 ATP6V1H ATR ATRX AUP1 AURKB AUTS2 AXL BABAM2 BARD1 BAX BAZ1B BAZ2A BBS2 BBS7 BCAM BCAP29 BCAP31 BCAT1 BCL11A BCL11B BCL2L1 BCLAF1 BEND3 BEND7 BHLHE40 BHLHE41 BIRC2 BLM BMP2K BMS1 BNC2 BNIP1 BOP1 BRAT1 BRCA1 BRCA2 BRCC3 BRD4 BRD7 BRD8 BRI3BP BRIP1 BRPF1 BSG BUB1 BYSL C1GALT1C1 C1orf35 C5orf15 C6orf120 C6orf89 CACTIN CAD CADM3 CADM4 CAMK2G CAND1 CANX CAPN1 CAPN15 CAPN5 CARS2 CASP8AP2 CAV1 CAVIN1 CAVIN4 CBL CBX2 CBX4 CBX6 CCAR1 CCAR2 CCDC186 CCDC50 CCDC93 CCN1 CCNB1 CCND2 CCNL1 CCNT1 CCNT2 CCT3 CCT5 CCT6A CCT7 CCT8 CD151 CD276 CD44 CD9 CDC20 CDC23 CDC42 CDC45 CDC50A CDC5L CDC7 CDCA7L CDH2 CDIPT CDK1 CDK11A CDK12 CDK2 CDK4 CDK6 CDK9 CEBPZ CEMIP2 CENPB CENPC CENPI CEP295 CEP350 CERCAM CERS2 CERS6 CES1 CFAP206 CHAF1B CHD1 CHD1L CHD2 CHD4 CHD8 CHD9 CHERP CHMP4B CHPF CHTF18 CIC CIP2A CKAP4 CKAP5 CLASP1 CLK1 CLK3 CLK4 CLP1 CLPTM1 CLPTM1L CLTC CLTCL1 CLU CNIH4 CNOT1 CNOT11 CNOT3 CNOT8 COG1 COIL COL1A1 COL1A2 COL4A1 COL4A2 COMMD4 COMT COPA COPB1 COPS3 COPZ1 COX4I1 COX6A1 CP CPSF1 CPSF3 CPSF7 CREB3L2 CREB3L3 CREB5 CRELD1 CRTAP CS CSE1L CSNK1A1 CSNK2A1 CSPG4 CTCF CTNNB1 CTNNBL1 CTNND1 CTPS1 CTSZ CUL4A CUL7 CUX1 CXXC1 CYB5B CYB5R3 CYBC1 CYCS CYFIP1 CYFIP2 CYP20A1 CYP51A1 CYRIB DAD1 DAPK3 DAXX DCAF1 DCAF13 DCAF5 DCAF8 DCAKD DCD DCLRE1A DCLRE1B DCTN4 DDB1 DDB2 DDIT4 DDOST DDX11 DDX17 DDX20 DDX23 DDX3X DDX42 DDX43 DDX47 DDX5 DDX52 DERA DERL1 DGKD DHCR7 DHFR DHRS2 DHRS7 DHX15 DHX30 DHX38 DHX40 DHX9 DIP2A DKC1 DLGAP3 DMAP1 DNA2 DNAAF5 DNAH1 DNAH14 DNAJB12 DNAJB2 DNAJB6 DNAJC1 DNAJC10 DNAJC13 DNMT3B DNTTIP2 DOCK7 DOP1A DPM1 DPM3 DRG1 DRG2 DROSHA DSC1 DSCC1 DSN1 DSP DTL DTX3L DUSP1 DUSP11 DYNC2H1 DYNC2I2 DYRK1A DZIP3 E2F7 EBP ECD ECT2 EEF1G EEF2 EFR3A EGFR EHMT1 EHMT2 EIF2AK1 EIF2S1 EIF3A EIF3B EIF3C EIF3D EIF3E EIF3F EIF3H EIF3I EIF3L EIF4A1 EIF4A3 EIF4G1 EIF4G3 ELAC2 ELF2 ELMOD2 ELOA ELOVL1 ELOVL5 ELP2 ELP3 EMC1 EMC3 EMC4 EMC6 EMD EME1 EMSY ENC1 ENO1 EP400 EPB41L2 EPB41L5 EPHB2 EPHX1 EPM2AIP1 ERAP1 ERC2 ERCC2 ERCC4 ERGIC1 ERGIC2 ERGIC3 ERLIN1 ESCO2 ESPL1 ESYT1 ESYT2 ETV6 EXOC4 EXOC6 EXOC8 EXOSC10 EXOSC9 EXT2 FADS1 FADS2 FADS3 FAF2 FAM111A FAM120A FAM120B FAM161A FAM241B FAM76B FANCA FANCD2 FANCG FANCI FANCL FANCM FAR1 FARS2 FARSA FASN FASTKD1 FASTKD2 FASTKD5 FBL FBN2 FBRS FBXL18 FBXL19 FBXL6 FBXO11 FBXO3 FBXO34 FDFT1 FDPS FEN1 FGD4 FIBP FIRRM FKBP9 FLCN FLG2 FLII FLNA FLNC FLOT1 FLOT2 FLYWCH1 FN1 FNDC3B FNIP1 FOXE1 FOXF2 FOXM1 FOXP1 FPGS FRMD6 FTH1 FUT8 FZR1 G2E3 G6PD GALNT2 GANAB GAPDH GBE1 GBF1 GCKR GCN1 GDPD1 GEMIN4 GEMIN5 GEN1 GET4 GGCX GHITM GHRHR GLE1 GLG1 GLI4 GLMN GLYR1 GMEB1 GMPPA GNAI2 GNAS GNB1 GNL2 GNL3L GNPAT GOLGA5 GOLT1B GOT1 GPAA1 GPAM GPAT2 GPAT4 GPATCH8 GPC1 GPI GPR180 GPS1 GPX3 GPX5 GPX8 GREB1 GSE1 GSR GTF2H4 GTF2I GTF2IRD1 GTF3C1 GTF3C3 GTF3C4 GTF3C5 GTPBP4 GUCD1 GUSB GZF1 H1-0 H1-1 H1-10 H1-2 H1-4 H2AC21 H2BC14 H3C15 H4C1 H6PD HACD3 HACL2 HAT1 HAUS5 HBA1 HBP1 HCFC1 HDAC1 HDAC2 HDX HEATR1 HECTD3 HERC4 HERPUD1 HIF1A HIP1R HIPK1 HIPK3 HJURP HLA-B HLA-C HLA-E HLTF HM13 HMCES HMG20B HMGCR HMGXB4 HMOX1 HNRNPA0 HNRNPC HNRNPF HNRNPH2 HNRNPL HNRNPM HNRNPU HNRNPUL1 HP HP1BP3 HPS6 HPX HR HRNR HSD17B11 HSD17B12 HSD17B7 HSDL1 HSF1 HSP90AA1 HSP90AB1 HSPA4 HSPA5 HSPA8 HSPB1 HSPD1 HUWE1 IARS1 IER3IP1 IFI16 IFT140 IFT56 IGF1R IGF2BP2 IK ILF2 ILK IMMT IMPA1 INPP5K INTS1 INTS11 INTS13 INTS2 INTS3 INTS4 INTS5 INTS7 INTS8 INTS9 IP6K2 IPO11 IPO4 IPO7 IPO8 IPO9 IQGAP1 IQGAP3 IQSEC1 IQSEC2 ITCH ITGA3 ITGA5 ITGAV ITGB1 ITGB6 ITIH3 ITM2C JAGN1 JAK1 JARID2 JMJD1C JMJD6 JRK JUP KAT5 KAT7 KBTBD4 KDM1A KDM2B KDM4A KDM4B KDM5A KDM5B KDM5C KEAP1 KIAA1586 KIAA1958 KIF18A KIF23 KIF24 KIRREL1 KLF7 KLHL11 KLHL12 KLHL22 KLHL24 KLHL25 KLHL9 KMT5A KNL1 KNOP1 KPNA2 KPNB1 KRR1 KRT1 KRT10 KRT14 KRT16 KRT17 KRT18 KRT19 KRT2 KRT3 KRT4 KRT5 KRT6A KRT6C KRT72 KRT77 KRT78 KRT8 KRT80 KRT9 KRTCAP2 KSR1 KTN1 L3MBTL2 LAMB2 LAMB3 LAMC1 LAMP1 LAMP2 LARS1 LAS1L LBR LCOR LDHA LDHB LEMD2 LEMD3 LETM1 LGALS3BP LIPT1 LLGL1 LMAN1 LMAN2 LMAN2L LOXL4 LPCAT1 LRCH1 LRRC14 LRRC42 LRRC49 LRRC59 LSR LSS LTBP4 M6PR MACROH2A1 MACROH2A2 MAD2L1 MAEA MAF MAFA MAGEA1 MAGEA11 MAGEA12 MAGEA4 MAGEC1 MAGED1 MAGED2 MAGED4 MAGEF1 MAGT1 MAP1B MAP3K6 MAP4K4 MARCHF5 MARCHF7 MARF1 MASTL MATR3 MAVS MBD1 MBOAT7 MCAM MCAT MCM10 MCM2 MCM3 MCM4 MCM7 MCMBP MCU MDN1 ME1 MECOM MECP2 MED12 MED16 MED23 MED24 MED27 MED6 MELK MEN1 MEPCE METTL13 MFN1 MFN2 MGA MGST2 MGST3 MIA3 MICAL1 MIS18A MIS18BP1 MKI67 MKS1 MLEC MLH1 MLKL MMGT1 MMS19 MNDA MOGS MORC3 MORC4 MORF4L1 MORF4L2 MOV10 MPHOSPH10 MPZL1 MRC2 MRPL2 MRPL22 MRPL3 MRPL37 MRPL4 MRPS7 MSANTD4 MSH6 MSL2 MSTO1 MT-ATP6 MT-CO2 MTCH1 MTCH2 MTDH MTMR4 MTPAP MTREX MTX1 MVP MYBBP1A MYBL2 MYC MYH9 MYO19 MYO1B MYO1C MZF1 N4BP2 N4BP2L2 NAA25 NAB2 NACC1 NACC2 NAT10 NBR1 NCAPD2 NCAPD3 NCAPG NCAPG2 NCAPH NCAPH2 NCBP1 NCEH1 NCKAP1 NCLN NCOA3 NCOA4 NCOR1 NCOR2 NCSTN NDC80 NDN NDUFA9 NDUFB3 NDUFB5 NDUFB8 NEB NEDD4 NEDD4L NEDD8 NEIL3 NET1 NF1 NFATC2IP NFE2L1 NFKB2 NFRKB NFXL1 NHP2 NIFK NIPBL NIPSNAP1 NKD1 NKD2 NKTR NLK NNT NOC2L NOC3L NOC4L NOL10 NOL11 NOL6 NOLC1 NOM1 NOMO1 NONO NOP14 NOP2 NOP56 NOP58 NOP9 NOVA1 NOVA2 NPAT NPRL3 NR1D1 NR2C2 NR3C1 NR3C2 NR4A3 NSDHL NSL1 NSUN2 NSUN5 NUFIP2 NUP107 NUP133 NUP155 NUP160 NUP188 NUP205 NUP210 NUP43 NUP85 NUP88 NUP93 NUP98 NUS1 OBI1 OGA OGDH OGFOD1 OGT ONECUT2 OOEP ORC1 ORC2 ORC3 ORC4 ORC5 ORMDL3 OS9 OSBPL10 OSBPL3 OSTC OTX1 OXA1L P3H3 P4HA1 P4HA2 PAF1 PAFAH1B1 PAICS PAK1IP1 PALS1 PAM PARP14 PARP9 PARVA PATZ1 PAX8 PBRM1 PBXIP1 PCBP1 PCBP2 PCF11 PCID2 PCM1 PCNA PCNX3 PDCD7 PDS5A PEBP1 PEG3 PELP1 PES1 PEX11B PEX13 PFKM PGRMC1 PGRMC2 PHB1 PHB2 PHF11 PHF12 PHF20L1 PHF21A PHF6 PHF8 PHIP PHLDA1 PI4KA PIAS1 PIAS2 PIAS3 PIAS4 PIGK PIGT PIK3C2A PIP5K1A PIPOX PKM PKN3 PKP2 PKP4 PLAA PLBD2 PLD1 PLD3 PLEC PLEK2 PLEKHG4 PLK2 PLOD1 PLOD2 PLOD3 PLP2 PLRG1 PLXDC2 PLXNB2 PML PNMA6A PNN PODNL1 POGZ POLD1 POLD2 POLE POLR1A POLR1B POLR1E POLR2A POLR2B POLR2C POLR2H POLR3C POP4 POR POT1 PPHLN1 PPIG PPP1CA PPP1CB PPP1CC PPP1R10 PPP1R13L PPP1R15B PPP2R5C PPP2R5E PPP4R3B PPP6R3 PRAF2 PRAME PRAMEF12 PRAMEF14 PRDM2 PREB PRICKLE3 PRIM1 PRKAA1 PRKCI PRKDC PRMT2IP PRNP PROCR PRP4K PRPF38A PRPF38B PRPF40A PRPF6 PRPF8 PRR11 PRR14L PRSS3 PSMA2 PSMA4 PSMA5 PSMB2 PSMB3 PSMB4 PSMC1 PSMC2 PSMC5 PSMD1 PSMD12 PSMD2 PSMD3 PSMD6 PSMD8 PSME4 PSMG2 PTBP1 PTK7 PTOV1 PTRH2 PVR PWP2 PYGL QRICH1 QSOX2 QTRT2 RAB10 RAB14 RAB18 RAB1A RAB21 RAB2A RAB34 RAB39A RAB3GAP2 RAB5C RAB7A RAB8A RAB8B RAC1 RACK1 RAD18 RAD21 RAD51C RAD54B RAD54L2 RADX RANBP2 RANGAP1 RARS1 RB1 RBAK RBBP4 RBBP6 RBBP7 RBM14 RBM15B RBM25 RBM39 RBM6 RBM7 RBMX2 RCC2 RDH11 RECQL4 REEP5 REEP6 RER1 RERE RESF1 REST REV1 RFC1 RFC3 RFWD3 RFX1 RFX7 RGN RGPD5 RHBDD2 RHOBTB3 RHOG RHOT2 RICTOR RIF1 RIN1 RINT1 RLF RMND1 RMP64 RNF111 RNF145 RNF168 RNF216 RNF31 RNGTT RNMT RPA3 RPL10 RPL11 RPL13 RPL14 RPL15 RPL18 RPL18A RPL19 RPL21 RPL23A RPL24 RPL27 RPL27A RPL29 RPL3 RPL34 RPL35 RPL36 RPL38 RPL4 RPL5 RPL7 RPL7A RPL8 RPN1 RPN2 RPP21 RPP30 RPS11 RPS14 RPS16 RPS17 RPS18 RPS2 RPS23 RPS24 RPS27A RPS3 RPS4X RPS6 RPS6KA4 RPS7 RPS8 RPSA RPTOR RRBP1 RREB1 RRM2 RRM2B RRP1 RRP12 RRP7A RSBN1 RSF1 RTKN2 RTN3 RTN4 RUSF1 S100A6 S100A9 SACK1D SACM1L SAFB SAFB2 SAGE1 SALL1 SAMD11 SAMHD1 SAP130 SARAF SARDH SART1 SBNO2 SCAF11 SCARB2 SCCPDH SCD SCD5 SCFD2 SDF2L1 SEC11A SEC22B SEC61A1 SEC61B SEC61G SEC62 SEC63 SEL1L SELENOI SENP1 SENP2 SENP6 SEPTIN10 SERINC1 SERPINH1 SESN2 SETDB1 SETX SF1 SF3B1 SF3B3 SFXN1 SGPL1 SH3KBP1 SH3RF2 SHKBP1 SHMT1 SHMT2 SHPRH SIGMAR1 SIMC1 SIN3A SIN3B SIRT6 SKIL SLC16A1 SLC1A5 SLC20A2 SLC25A17 SLC25A3 SLC25A5 SLC25A6 SLC27A1 SLC27A4 SLC2A1 SLC30A5 SLC30A7 SLC35E1 SLC39A10 SLC39A14 SLC39A6 SLC39A7 SLC3A2 SLC67A1 SLC75A1 SLC7A5 SLFN5 SLTM SLU7 SLX4 SLX4IP SMARCA5 SMARCAD1 SMARCB1 SMC4 SMC5 SMC6 SMCHD1 SMCR8 SMG9 SMPD4 SMPDL3B SNAPC1 SNF8 SNIP1 SNRNP200 SNX18 SNX9 SOAT1 SOX21 SP100 SP140L SPAG17 SPCS1 SPCS2 SPCS3 SPIDR SPOP SPRTN SPTBN1 SPTLC1 SPTLC2 SQLE SQSTM1 SRBD1 SREBF1 SREBF2 SRPRB SRRM2 SRSF6 SRSF7 SSR3 SSR4 SSRP1 STAG2 STARD9 STAT1 STAT2 STAU2 STIL STIM1 STK38 STOM STON2 STRIP1 STT3A STT3B STX18 STX5 STX7 SUMO1 SUMO2 SUMO3 SUN1 SUN2 SUPT16H SUPT20H SUPT7L SURF4 SYMPK SYNE1 SYNGAP1 TAF1 TAF2 TAF6 TAP1 TAP2 TAPBP TARDBP TARS1 TARS2 TASOR TASOR2 TBC1D10A TBC1D10B TBC1D24 TBC1D5 TBCD TBK1 TBL2 TBL3 TCAF1 TCF20 TCF25 TCOF1 TDP2 TECR TELO2 TENM2 TENM3 TENT4B TERF2 TERF2IP TET3 TEX10 TFIP11 TFRC TGFB2 THADA THAP10 THAP11 THAP5 THOC2 THOC6 THRAP3 THY1 TIGD1 TIGD5 TIMM21 TIMP1 TLE3 TM9SF3 TMBIM6 TMCO1 TMED10 TMED2 TMED9 TMEM109 TMEM123 TMEM183A TMEM205 TMEM209 TMEM214 TMEM33 TMEM41A TMEM41B TMEM43 TMEM65 TMEM97 TMPO TMT1A TMUB2 TMX1 TMX2 TMX3 TMX4 TNPO1 TNPO3 TNRC18 TONSL TOP1 TOP2A TOP2B TOPORS TP53I11 TRA2A TRA2B TRABD TRAF2 TRAF4 TRAF7 TRAIP TRIB3 TRIM21 TRIM22 TRIM24 TRIM27 TRIM28 TRIM32 TRIM33 TRIM35 TRIM43B TRIM47 TRIM48 TRIM49 TRIM49B TRIM49D1 TRIM5 TRIM51 TRIML2 TRIO TRIP12 TRMT1L TRMT5 TRO TRPC4AP TRRAP TSEN34 TSLIG3A TSN TSPO TSPYL2 TSR1 TTC27 TTC38 TTC8 TTF2 TTI1 TTLL12 TTN TTYH3 TUBB TUBB6 TUBD1 TUBGCP3 TUBGCP5 TUSC3 TYMS U2AF1 U2SURP UBA1 UBA2 UBA52 UBA6 UBE2I UBE2J1 UBE3A UBE4A UBE4B UBN2 UBR5 UBTF UGT2A1 UIMC1 UMPS UNC13D UNC93B1 UQCC1 UQCR10 URB1 URB2 USO1 USP11 USP22 USP3 USP33 USP34 USP39 USP42 USP5 USP54 USP6NL USP9X UTP11 UTP18 UTP20 UTP4 UTP6 UXT VAC14 VAMP7 VAPA VAPB VARS1 VARS2 VASH1 VAT1 VCP VDAC1 VDAC2 VDAC3 VEZF1 VGLL3 VIM VIRMA VKORC1 VKORC1L1 VMA21 VPS13C VPS16 VPS35 VPS52 VRK2 WASHC4 WASHC5 WDR1 WDR18 WDR3 WDR33 WDR36 WDR43 WDR6 WDR70 WDR74 WDR75 WDR77 WDR81 WDR83OS WFS1 WIZ WRN XAB2 XAGE1A XBP1 XPC XPO1 XPO5 XPO7 XPOT XRCC5 XRCC6 XRN2 YBX1 YEATS2 YIF1A YIF1B YIPF3 YIPF5 YME1L1 YTHDC1 YY1 YY1AP1 YY2 ZBTB1 ZBTB10 ZBTB12 ZBTB2 ZBTB20 ZBTB21 ZBTB25 ZBTB26 ZBTB33 ZBTB35 ZBTB38 ZBTB39 ZBTB4 ZBTB43 ZBTB44 ZBTB48 ZBTB5 ZBTB6 ZBTB8A ZBTB9 ZC3H11A ZC3H13 ZC3H18 ZCCHC10 ZCCHC7 ZEB1 ZER1 ZFP14 ZFP2 ZFP3 ZFP30 ZFP37 ZFP62 ZFP69B ZFPL1 ZFR ZFX ZFYVE26 ZIC3 ZKSCAN1 ZKSCAN2 ZKSCAN5 ZKSCAN8 ZMIZ1 ZMPSTE24 ZMYM1 ZMYM2 ZMYM3 ZMYM4 ZMYM5 ZMYND11 ZMYND8 ZNF10 ZNF100 ZNF106 ZNF107 ZNF112 ZNF12 ZNF121 ZNF133 ZNF134 ZNF135 ZNF136 ZNF140 ZNF142 ZNF146 ZNF148 ZNF154 ZNF155 ZNF16 ZNF160 ZNF174 ZNF180 ZNF181 ZNF184 ZNF189 ZNF195 ZNF202 ZNF205 ZNF212 ZNF22 ZNF221 ZNF223 ZNF224 ZNF225 ZNF227 ZNF234 ZNF235 ZNF24 ZNF250 ZNF251 ZNF256 ZNF26 ZNF263 ZNF267 ZNF275 ZNF28 ZNF280B ZNF280C ZNF280D ZNF281 ZNF283 ZNF284 ZNF3 ZNF304 ZNF316 ZNF317 ZNF319 ZNF320 ZNF322 ZNF324 ZNF326 ZNF329 ZNF33A ZNF343 ZNF347 ZNF35 ZNF350 ZNF354C ZNF362 ZNF37A ZNF383 ZNF384 ZNF394 ZNF397 ZNF41 ZNF417 ZNF419 ZNF420 ZNF426 ZNF430 ZNF440 ZNF441 ZNF445 ZNF446 ZNF45 ZNF451 ZNF460 ZNF462 ZNF467 ZNF468 ZNF473 ZNF48 ZNF480 ZNF484 ZNF496 ZNF500 ZNF502 ZNF507 ZNF512 ZNF518A ZNF518B ZNF519 ZNF525 ZNF527 ZNF529 ZNF532 ZNF543 ZNF544 ZNF546 ZNF548 ZNF551 ZNF555 ZNF566 ZNF567 ZNF570 ZNF571 ZNF573 ZNF574 ZNF579 ZNF584 ZNF587B ZNF592 ZNF605 ZNF607 ZNF611 ZNF614 ZNF623 ZNF627 ZNF629 ZNF639 ZNF644 ZNF646 ZNF652 ZNF655 ZNF658 ZNF66 ZNF662 ZNF664 ZNF665 ZNF675 ZNF680 ZNF687 ZNF691 ZNF696 ZNF697 ZNF7 ZNF70 ZNF700 ZNF707 ZNF710 ZNF711 ZNF74 ZNF749 ZNF761 ZNF765 ZNF766 ZNF768 ZNF770 ZNF771 ZNF772 ZNF773 ZNF774 ZNF775 ZNF776 ZNF778 ZNF780A ZNF780B ZNF790 ZNF8 ZNF800 ZNF808 ZNF81 ZNF813 ZNF814 ZNF816 ZNF827 ZNF836 ZNF841 ZNF845 ZNF850 ZNF860 ZNF865 ZNF888 ZNFX1 ZNHIT6 ZSCAN12 ZSCAN22 ZSCAN31 ZSCAN32 ZSWIM8 ZSWIM9 ZXDC ZZZ3
Column: supp_TIR117.000152_4742_1_supp_6086_9w7v3b.xlsx-RAW_Peptides-Gene_names
Caption: Supplemental Data

Paper: PMC5724187 (part 1 of 2)
